Paper: PMC12775572
Gene lists read by software from the paper's tables and supplementary files (Rummagene). Names were converted to human gene symbols, whatever the organism studied; row order is not kept.

Column: CAS-117-169-s009.docx-0-Reference_gene
Genes (7): TFAP2C GNAL IGSF22 CERS4 GNG7 SIX2 MAST1
